Paper: PMC6259179
Source: Rummagene, which extracts columns of genes from supplementary tables. Genes are given as human symbols even where the study used another organism, and not in the table's order.

Column: molecules-15-07292.nxml--Ref
Caption: recorded on a Bruker 400 UltrashieldTM (Rheinstetten, Germany), using TMS as the internal standard (**Table 5**)  Spectroscopic data (IR, 1H-NMR and MS) for the new compoundsD1D2D3D4D5D6D7D8
Genes (5): ACKR2, DIO2, DIO3, MAB21L3, UBA7
